Paper: PMC9576776
Source: Rummagene, which extracts columns of genes from supplementary tables. Genes are given as human symbols even where the study used another organism, and not in the table's order.

Column: 41598_2022_Article_22177.nxml--Unnamed_0; 41598_2022_Article_22177.nxml--Gene
Caption: correlation between symptom changes and mean DNA methylation changes (all p > 0.15; Table **2**)  Correlations between change in DNA methylation and change in symptom scoresCandidate genesNR3C1SLC6A4OXTRFKBP5New targets from WGBSADORA1TSPAN9RPS6KA2DMR-1
Genes (7): ADORA1 FKBP5 NR3C1 OXTR RPS6KA2 SLC6A4 TSPAN9
